Source: Rummagene, which extracts columns of genes from supplementary tables. Genes are given as human symbols even where the study used another organism, and not in the table's order.

Genes (13): ALMS1 CDIP1 JAM3 METAP1D MFHAS1 NCAN STON2 SUFU TCF4 THOC7 TNKS ZNF536 ZNF562
Column: genes-16-00439.nxml-Table_2-Gene

Paper: PMC12026730
